Gene lists read by software from the paper's tables and supplementary files (Rummagene). Names were converted to human gene symbols, whatever the organism studied; row order is not kept.

Genes (2487): A2M, AAAS, AAK1, AARS1, ABCB6, ABCC1, ABCC5, ABCD1, ABCD3, ABCG1, ABHD16A, ABHD2, ABHD8, ABI1, ABI2, ABITRAM, ABRACL, ABRAXAS1, ABTB2, ACBD5, ACE, ACO1, ACOD1, ACOT11, ACOT9, ACSL1, ACSL4, ACSS3, ACTA2, ACTL8, ACVR1B, ACVR2A, ACVRL1, ADA, ADA2, ADAR, ADCY4, ADD3, ADGRD1, ADGRE1, ADGRE5, ADI1, ADISSP, ADM, ADORA2B, ADPGK, ADPRH, ADPRS, AEN, AGAP1, AGL, AGO1, AGPAT1, AGPAT3, AGPAT5, AGTRAP, AHI1, AHNAK, AHRR, AIM2, AIMP1, AIRE, AIRIM, AKAP6, AKAP7, AKIRIN2, AKT2, ALCAM, ALG3, AMBRA1, AMD1, AMER1, AMPD2, AMPD3, ANAPC7, ANKFY1, ANKH, ANKIB1, ANKMY2, ANKRD13A, ANKRD22, ANKRD28, ANKRD42, ANKRD50, ANKRD53, ANO6, ANOS1, ANP32E, ANTXR2, ANXA1, ANXA2R, ANXA3, ANXA4, AOC1, AP1S3, AP3M2, AP4E1, APBA1, APH1B, APOBEC3A, APOBEC3B, APOBEC3C, APOBEC3D, APOBEC3F, APOBEC3G, APOC1, APOE, APOL1, APOL2, APOL3, APOL6, APPL2, ARAP2, ARHGAP12, ARHGAP15, ARHGAP17, ARHGAP21, ARHGAP25, ARHGAP27, ARHGAP9, ARHGDIB, ARHGEF11, ARHGEF3, ARHGEF40, ARHGEF9, ARID4A, ARID5A, ARL10, ARL3, ARL4C, ARL5A, ARL5B, ARL6IP6, ARMC12, ARMC8, ARMCX1, ARRB1, ARRDC2, ARRDC4, ARSA, ARV1, ASAH2B, ASCC1, ASCL2, ASNSD1, ASPHD2, ATF3, ATF5, ATG12, ATG3, ATG9A, ATP10A, ATP13A2, ATP13A3, ATP1B1, ATP2A2, ATP2B1, ATP5MC1, ATP5MC2, ATP6V0A1, ATP6V0A2, ATP6V0D2, ATP6V1G1, ATP6V1H, ATP7A, ATP9A, ATPSCKMT, ATRN, ATXN1L, ATXN7, ATXN7L1, ATXN7L3, AURKA, AURKC, AXL, AZI2, B3GNT2, B3GNT5, B3GNT7, B4GALT5, BACH1, BAG1, BAIAP2, BAK1, BARD1, BATF2, BATF3, BAZ1A, BAZ2A, BBS7, BBX, BCAT1, BCL2A1, BCL2L11, BCL2L13, BCORL1, BCS1L, BDH2, BET1, BHLHE40, BIRC2, BIRC6, BKGD, BLOC1S3, BLOC1S6, BLTP1, BLTP3A, BLTP3B, BLVRA, BLVRB, BLZF1, BMAL2, BMERB1, BMP2, BMP2K, BMPR1A, BMPR2, BNIP3, BOP1, BORA, BRAT1, BRCA2, BRD2, BRI3BP, BRIP1, BST2, BTAF1, BTG2, BTG3, BTK, BTN2A2, BTN3A1, BTN3A3, C12orf76, C16orf54, C1GALT1, C1GALT1C1, C1QA, C1orf21, C21orf91, C3, C3AR1, C3orf38, C4orf33, C5AR1, C5orf15, C5orf22, C6orf62, C8orf33, CA2, CAB39L, CAD, CALCOCO2, CALHM5, CALHM6, CALU, CAMK1, CAMK1D, CAMK2D, CAMKK2, CAMTA2, CAPRIN2, CARD16, CARD6, CARM1, CARNMT1, CASD1, CASK, CASP1, CASP10, CASP3, CASP4, CASP7, CASP8, CASS4, CASTOR2, CAVIN1, CBLB, CBR1, CBR3, CBR4, CBX5, CCDC186, CCDC32, CCDC47, CCDC50, CCDC71L, CCDC88A, CCL13, CCL2, CCL3, CCL3L3, CCL4, CCL4L2, CCL7, CCL8, CCNA1, CCND2, CCND3, CCNG2, CCNJ, CCNL1, CCNQ, CCNY, CCNYL1, CCP110, CCR1, CCR5, CCR7, CCRL2, CCSER2, CCT3, CD163L1, CD164, CD180, CD1A, CD1C, CD1D, CD1E, CD207, CD274, CD28, CD2AP, CD300LB, CD33, CD37, CD38, CD40, CD44, CD47, CD48, CD55, CD69, CD72, CD80, CD86, CD93, CD99, CDC23, CDC25B, CDC27, CDC73, CDH23, CDIN1, CDK17, CDK2, CDK2AP1, CDK4, CDK5, CDK6, CDKL1, CDKN1B, CDKN2B, CDKN2C, CDS1, CDS2, CEBPA, CEBPD, CELF1, CEMIP2, CENPN, CEP120, CEP128, CEP164, CEP192, CEP57L1, CERK, CERS6, CFAP298, CFAP36, CFAP68, CFD, CFLAR, CGAS, CGGBP1, CH25H, CHAF1B, CHCHD7, CHD1, CHD2, CHD4, CHD8, CHI3L2, CHID1, CHML, CHMP5, CHN2, CHST12, CHST15, CHSY1, CILK1, CIMAP1B, CITED2, CKAP2L, CKB, CLCN3, CLCN4, CLDN1, CLDN23, CLEC2B, CLEC4A, CLEC5A, CLIC1, CLIC4, CLINT1, CLMP, CLPB, CLU, CMKLR1, CMPK2, CMSS1, CMTM1, CMTM4, CMTR1, CNDP2, CNN3, CNOT1, CNOT4, CNOT6L, CNP, CNPY3, COG5, COLEC12, COLGALT1, COPS3, COQ10B, COQ2, CORO1A, CORO2A, COTL1, COXFA4L3, CPEB2, CPEB3, CPED1, CPNE8, CPPED1, CPVL, CR1L, CRABP1, CRAT, CREB1, CREB3L2, CREBL2, CREBRF, CREM, CRIM1, CRLF3, CROT, CRTAC1, CSE1L, CSF2RA, CSF2RB, CSGALNACT1, CSNK1G2, CSRNP1, CSRNP2, CSRP1, CST3, CTBP2, CTDSP1, CTNNB1, CTNNBL1, CTR9, CTSA, CTSH, CTSL, CTSO, CUL1, CUL4B, CXADR, CXCL10, CXCL11, CXCL12, CXCL8, CXCL9, CXCR4, CXorf38, CYB561, CYBC1, CYCS, CYLD, CYP17A1, CYP1B1, CYP2C8, CYP2S1, CYTH1, CYTH3, CYTIP, DAAM2, DAB2, DAB2IP, DAGLB, DALRD3, DAPP1, DBF4, DBF4B, DBNL, DBX1, DCAF5, DCAF6, DCAKD, DCBLD1, DCHS1, DCHS2, DCK, DCLK2, DCLRE1B, DCP1A, DCUN1D5, DDB1, DDHD1, DDIAS, DDX18, DDX46, DDX52, DDX59, DDX60, DDX60L, DECR1, DEDD, DEGS1, DEK, DENND1A, DENND1B, DENND2B, DENND5A, DERL1, DESI1, DFFB, DHRS3, DHRS9, DHRSX, DHX57, DHX58, DIP2B, DIPK1A, DIPK2A, DIRAS2, DIS3L2, DLAT, DLG1, DLL1, DLX3, DMTF1, DMWD, DMXL1, DNAJA1, DNAJB14, DNAJB2, DNAJB4, DNAJC1, DNAJC10, DNAJC13, DNAJC15, DNAJC18, DNAJC21, DNASE2B, DNMT3A, DNPEP, DOCK10, DOCK2, DOCK3, DOCK5, DOCK7, DOCK8, DOK2, DOP1A, DPCD, DPP7, DPP9, DRAM1, DRAP1, DSE, DSP, DTNA, DTNB, DTWD2, DTX3L, DUSP10, DUSP15, DUSP2, DUSP5, DUSP6, DUSP7, DYNLT1, DYSF, EBAG9, EBP, ECI2, ECM1, EDEM1, EDN1, EED, EEF1AKMT1, EEF2K, EEIG1, EEPD1, EFHD2, EFNB1, EFR3A, EFR3B, EHBP1, EHD4, EHMT2, EIF2AK2, EIF2S1, EIF2S3, EIF3L, EIF4EBP1, EIF4EBP2, EIF4ENIF1, ELAVL4, ELF1, ELF4, ELFN1, ELK1, ELK4, ELMO2, ELOVL5, ELOVL7, EMC2, EMP1, EMP3, ENC1, ENDOD1, ENTPD1, ENTPD4, ENTPD5, ENTREP3, ENY2, EPAS1, EPB41L1, EPB41L5, EPC1, EPHA5, EPHA7, EPHB2, EPN2, EPOR, EPRS1, EPSTI1, ERAP1, ERCC2, ERI3, ERO1B, ERP27, ERP44, ESF1, ESRRG, ETNK1, ETV6, ETV7, EVA1B, EVI2A, EVI2B, EVX1, EWSR1, EXO5, EXOC2, EXOC6, EXOSC5, EXOSC9, EXT1, EXTL2, EXTL3, EYA2, EYS, EZR, F2RL2, FAABTP, FAAP100, FABP3, FABP4, FADS1, FAF1, FAH, FAHD1, FAM110A, FAM110B, FAM111A, FAM120B, FAM135A, FAM168A, FAM168B, FAM177A1, FAM219B, FAM241A, FAM76B, FAM8A1, FANCA, FAR1, FARP2, FARSB, FAS, FASN, FASTK, FASTKD1, FBN1, FBXL14, FBXL5, FBXO16, FBXO17, FBXO21, FBXO25, FBXO31, FBXO32, FBXO6, FBXO7, FCGBP, FCGR2B, FCGR2C, FCHSD2, FDX2, FECH, FEM1C, FEN1, FES, FGD2, FGD5, FGL2, FHL3, FILIP1L, FKBP3, FKBP4, FKRP, FLNA, FLNB, FLOT1, FLRT2, FLVCR2, FMNL1, FMNL2, FMO1, FMO4, FMR1, FN3KRP, FNIP2, FOCAD, FOXC1, FOXN2, FPR1, FPR2, FPR3, FRA10AC1, FRK, FRMD3, FRMD4A, FRRS1, FSCN1, FSD1L, FSIP2, FTO, FUBP1, FUT4, FXN, FXYD5, FYB1, FYRD1, FYTTD1, FZD7, G0S2, GAA, GABRB2, GADD45B, GAL3ST4, GALM, GALNS, GALNT12, GALNT7, GAN, GAREM1, GARIN1A, GART, GAS2L3, GASK1B, GBP1, GBP2, GBP3, GBP4, GBP5, GBP6, GCA, GCH1, GCLC, GCNT1, GCNT2, GCNT4, GDPD5, GEMIN6, GFM1, GFM2, GFRA2, GGPS1, GIMAP2, GIMAP4, GIMAP6, GIMAP8, GIPC1, GLCCI1, GLDN, GLG1, GLIPR2, GLOD4, GLRX, GLRX5, GLTP, GMDS, GMPR, GNA12, GNA13, GNB4, GNE, GNG2, GNG5, GNPDA1, GNPDA2, GNPTG, GOLIM4, GOLPH3, GORASP1, GOSR2, GOT1, GP1BA, GPAT3, GPATCH1, GPATCH11, GPBAR1, GPBP1, GPCPD1, GPD2, GPHN, GPR141, GPR155, GPR158, GPR161, GPR180, GPR34, GPR35, GPR65, GPR82, GPR85, GPRIN3, GPX3, GRAMD1B, GRAMD4, GREM1, GRIP2, GRK6, GSDMD, GSR, GSTA4, GSTCD, GTF2A2, GTF2B, GTF2E1, GTF2E2, GTF2F1, GTPBP1, GTPBP2, GUCD1, GUCY1A1, GUF1, GUSB, GYG1, H1-2, H1-4, H1-5, H2AC11, H2AC17, H2AC8, H2AZ2, H2BC12, H2BC21, H3-3B, H3-5, H4C3, H4C4, H4C5, H4C8, H4C9, HACD2, HACD4, HAPLN3, HAVCR2, HBEGF, HBP1, HBS1L, HCST, HDAC1, HDAC2, HDAC4, HDAC6, HDAC8, HDDC3, HDGF, HDX, HEBP1, HECTD1, HEG1, HELQ, HELZ2, HERC1, HERC2, HERC5, HERC6, HES4, HESX1, HEXD, HGF, HGSNAT, HIF1A, HINFP, HIP1, HIVEP2, HIVEP3, HK2, HK3, HLA-DQA1, HLA-DQA2, HLA-E, HLA-F, HLTF, HMGCR, HMOX1, HNMT, HNRNPLL, HOMER1, HOMER3, HOOK2, HPS5, HPSE, HROB, HS2ST1, HSBP1L1, HSD11B2, HSD17B3, HSDL2, HSH2D, HSPA1A, HSPA1B, HSPA4L, HSPA5, HTR7, HTT, HVCN1, ICAM2, ID2, IDI1, IDO1, IDS, IER2, IER3, IFI16, IFI27, IFI35, IFI44, IFI44L, IFI6, IFIH1, IFIT1, IFIT2, IFIT3, IFIT5, IFITM1, IFITM2, IFNAR1, IFNGR1, IFNLR1, IFT56, IFT88, IFTAP, IGFBP4, IGSF8, IKBIP, IKBKE, IKZF2, IL10, IL10RA, IL10RB, IL13RA1, IL15, IL15RA, IL16, IL1B, IL1RN, IL27RA, IL3RA, IL6, IL6R, IL7, ILK, IMP4, IMPDH2, INAFM2, INIP, INO80C, INO80D, INPP5A, INPP5B, INPP5D, INPPL1, INSIG1, INTS12, INTS6L, IPCEF1, IPO13, IPO7, IRAG2, IRAK3, IRF1, IRF2, IRF4, IRF5, IRF7, IRF9, IRS2, ISG15, ISG20, ISOC1, ITGA5, ITGA6, ITGAL, ITGB2, ITPRID2, ITPRIPL2, ITSN1, IVD, IVNS1ABP, JADE1, JADE2, JAK2, JAK3, JAKMIP2, JKAMP, JUND, JUP, KANSL1L, KARS1, KAT2B, KAT6B, KATNB1, KCNAB2, KCNIP3, KCNJ2, KCNK13, KCNN4, KCTD20, KCTD5, KCTD6, KDM1B, KDM2B, KDM5B, KDM6A, KHDRBS1, KIAA0040, KIAA0232, KIAA0825, KIAA1958, KICS2, KIF21B, KIF9, KITLG, KLF10, KLF3, KLF6, KLHDC3, KLHL8, KLK2, KMT2C, KNSTRN, KPNA1, KPNA5, KRTAP19-1, KRTAP22-1, KTN1, KYNU, L2HGDH, L3HYPDH, LACTB, LAG3, LAMB1, LAMC1, LAMP3, LAP3, LAPTM4A, LARP4B, LARS1, LCLAT1, LCP2, LDAH, LDLR, LDLRAP1, LEPROTL1, LGALS8, LGALS9, LGALSL, LILRA5, LILRB1, LILRB2, LMBR1, LMBR1L, LMLN, LMNB1, LMO2, LMO4, LNPEP, LOX, LPAR1, LPAR5, LPIN2, LPL, LPXN, LRFN4, LRIF1, LRIG3, LRP1, LRPAP1, LRPPRC, LRRC10B, LRRC25, LRRC3, LRRC39, LRRC8A, LRRC8B, LRRK2, LSS, LTA4H, LTBP4, LTBR, LY6E, LY86, LYN, LYPD1, LYPD6, LYSET, LYSMD2, LYZ, MACROH2A2, MAD2L1BP, MAF, MAFB, MAFF, MAGEB6, MAML2, MAN1A2, MAN1C1, MAN2A2, MAN2B1, MAN2B2, MANBAL, MANEA, MAP2, MAP2K6, MAP3K11, MAP3K20, MAP3K3, MAP4K4, MAP7D3, MAPKAP1, MAPKAPK5, MAPRE3, MARCHF1, MARCKS, MARF1, MARVELD1, MASTL, MAT2B, MATK, MAX, MBD4, MBNL1, MBNL2, MBOAT1, MCAT, MCC, MCL1, MCM4, MCM6, MCM7, MCMBP, MCOLN1, MCOLN2, MCUB, MDN1, ME2, MED12, MED13, MED14, MED25, MEF2A, MEGF9, MEIKIN, MELK, METTL4, MFAP2, MFF, MFN1, MFSD12, MFSD6, MGAT4A, MGST2, MIA3, MICB, MID1, MID1IP1, MIDEAS, MIEF1, MIER1, MIIP, MINK1, MIOS, MKKS, MKRN1, MLKL, MLLT11, MLLT6, MLXIP, MMAB, MMD, MMP9, MMS22L, MNDA, MOAP1, MOB1A, MOB3A, MORC3, MOSPD1, MOV10, MPC2, MPHOSPH6, MPI, MRC1, MREG, MRFAP1L1, MRPL12, MRPL17, MRPL24, MRPL3, MRPL32, MRPL40, MRPL44, MRPL51, MRPS2, MRPS27, MRTFA, MRTFB, MRTO4, MS4A4A, MSANTD4, MSL3, MSLN, MSR1, MT1A, MT1B, MT1M, MT2A, MT4, MTCH1, MTF1, MTHFD1L, MTHFD2, MTM1, MTMR14, MTREX, MTSS2, MTX2, MVB12B, MVP, MX1, MX2, MXD4, MXI1, MYC, MYCL, MYD88, MYH9, MYL12A, MYLIP, MYO10, MYO1C, MYO1F, MYO5A, MYO6, MYO7A, MYO9B, MYOF, MYOZ1, N4BP1, N4BP2, N4BP2L1, NABP1, NADK, NAF1, NAGK, NAMPT, NAPA, NARS1, NASP, NAT10, NAV1, NBEAL1, NBEAL2, NBN, NCAPH, NCF2, NCKAP5, NCOA1, NCOA2, NCOA3, NCOA7, NCOR2, NDE1, NDRG2, NDUFA8, NDUFA9, NDUFB9, NDUFC1, NECAP2, NECTIN1, NECTIN2, NECTIN3, NEDD1, NEDD9, NEFH, NEK2, NEK6, NEK7, NEMF, NEURL3, NEXN, NFAT5, NFATC2, NFATC2IP, NFE2L3, NFIL3, NFIX, NFU1, NHLRC3, NIBAN1, NIBAN2, NIF3L1, NIFK, NINJ1, NINJ2, NISCH, NKAIN1, NKIRAS1, NLK, NLRC4, NLRC5, NMD3, NME3, NME7, NMI, NMT2, NOC3L, NOD1, NOL10, NOL4L, NOL9, NOLC1, NOP58, NPR1, NPRL2, NPTN, NR1D2, NR1H3, NR3C1, NR4A3, NRBP1, NREP, NRIP1, NRN1, NRP1, NRROS, NRSN2, NSL1, NSMAF, NSMF, NSUN3, NSUN7, NT5C2, NT5C3A, NT5DC2, NUB1, NUCB1, NUCB2, NUCKS1, NUDCD1, NUDT16, NUMA1, NUP153, NUP155, NUP160, NUP205, NUP214, NUP43, NUPR1, NXF1, NXPH1, NXT2, NYNRIN, OAS1, OAS2, OAS3, OASL, OAZ2, OCSTAMP, ODC1, ODF2L, OGFR, OGFRL1, OLR1, OPN3, OPTN, OR13F1, OR2D2, OR2W3, OR5D14, OR6C65, OR8G5, OR9Q2, ORAI3, ORC2, ORC3, OSBPL1A, OSBPL2, OSBPL6, OSGIN1, OTOF, OTUD4, OTUD7B, OTULINL, OVOL1, OXER1, P2RX7, P2RY12, P2RY14, P2RY6, PA2G4, PABIR3, PABPC4, PAG1, PAICS, PANK2, PANX1, PAPOLG, PAQR5, PAQR7, PAQR8, PARD3, PARK7, PARL, PARM1, PARP10, PARP11, PARP12, PARP14, PARP15, PARP4, PARP8, PARP9, PARPBP, PARVB, PARVG, PATL1, PAX5, PBDC1, PBX3, PCDHB8, PCED1B, PCGF5, PCM1, PCMTD1, PCMTD2, PCNX1, PCSK5, PCYOX1, PDCD11, PDCD1LG2, PDE1B, PDE4B, PDE7A, PDGFC, PDGFRA, PDGFRL, PDHB, PDIK1L, PDK2, PDZD8, PER3, PEX11B, PEX3, PEX5, PFAS, PFKFB3, PFKP, PGCKA1, PHACTR1, PHACTR2, PHACTR4, PHC3, PHF10, PHLDA1, PHLDA3, PHLPP1, PI4K2B, PIBF1, PIGB, PIGM, PIGT, PIGU, PIH1D1, PIK3AP1, PIK3C2A, PIK3CB, PIK3IP1, PIK3R3, PIK3R6, PIM1, PIM3, PINX1, PIP4K2B, PIP5K1A, PIP5K1C, PITX1, PIWIL4, PKIG, PKN2, PLA2G15, PLA2G4A, PLA2G4C, PLAAT2, PLAAT3, PLAAT4, PLAGL1, PLAU, PLB1, PLCB2, PLCG2, PLCL1, PLD1, PLD2, PLD3, PLEC, PLEK, PLEKHA1, PLEKHA2, PLEKHA4, PLEKHF2, PLEKHG6, PLEKHO1, PLIN2, PLOD1, PLPP3, PLPP4, PLPPR4, PLS3, PLSCR1, PLXDC2, PLXNB2, PLXND1, PMAIP1, PML, PMP22, PMVK, PNMA1, PNP, PNPLA6, PNPT1, PNRC1, PNRC2, POFUT3, POGLUT3, POGZ, POLA2, POLD2, POLD4, POLK, POLR1A, POLR1C, POLR3B, POLR3D, POLRMT, POMK, POMP, POPDC1, PPA1, PPARA, PPARD, PPARG, PPCDC, PPIF, PPIL4, PPIP5K2, PPM1B, PPM1K, PPM1M, PPME1, PPP1CC, PPP1R7, PPP2R2A, PPP2R5D, PPP3CA, PPP5C, PPP6R3, PPWD1, PRDM11, PRDX4, PREB, PREPL, PRICKLE1, PRIMPOL, PRKACA, PRKACB, PRKAG2, PRKAR2A, PRKAR2B, PRKD2, PRKD3, PRKDC, PRKX, PRMT6, PROX1, PRPF8, PRPS1, PRPS2, PRPSAP2, PRR14, PRR5, PRRC1, PRRG1, PRRG4, PSG3, PSMA2, PSMA3, PSMA4, PSMA5, PSMB10, PSMB2, PSMB8, PSMB9, PSMC4, PSMD1, PSME1, PSME2, PSMF1, PSMG2, PSPC1, PSTPIP2, PTAFR, PTBP3, PTER, PTGER2, PTGES2, PTGFRN, PTGR3, PTGS1, PTK2B, PTMS, PTP4A1, PTPA, PTPN1, PTPN11, PTPN12, PTPN7, PTPRA, PTPRO, PVR, PXDC1, PXK, PXN, PYGL, PYHIN1, QPCT, QSER1, RAB10, RAB11FIP1, RAB11FIP4, RAB12, RAB18, RAB23, RAB24, RAB2B, RAB32, RAB35, RAB38, RAB39A, RAB3GAP1, RAB3IL1, RAB42, RAB5IF, RAB8A, RAB8B, RAB9A, RABAC1, RABEPK, RABGAP1L, RABGGTA, RABGGTB, RABIF, RAC2, RAD50, RAD51D, RAD9A, RALB, RALBP1, RALGDS, RANGAP1, RAP2A, RAP2B, RAPGEF1, RAPGEF2, RARA, RASA1, RASA3, RASGEF1B, RASGRP1, RASGRP3, RASGRP4, RASL11A, RASL11B, RASSF2, RASSF5, RB1, RBCK1, RBM12B, RBM15B, RBM22, RBM34, RBM43, RBM7, RBMS1, RBMS2, RCAN3, RCN2, RELA, RELB, RELL1, RERE, RET, RETREG3, REV3L, RFC3, RFC4, RFK, RFLNB, RFTN1, RGL1, RGL2, RGS1, RGS14, RGS20, RHBDF2, RHNO1, RHOBTB2, RHOBTB3, RHOU, RIC1, RICTOR, RIGI, RIN2, RIN3, RIOK1, RIOK3, RIPK1, RIPK2, RIPK3, RIPOR1, RIPPLY1, RITA1, RMC1, RMI2, RNASE8, RNASEH2B, RNF114, RNF122, RNF125, RNF128, RNF138, RNF144B, RNF145, RNF149, RNF19A, RNF19B, RNF213, RNF217, RNF31, ROCK1, RORC, RP2, RPA1, RPF2, RPGR, RPL10A, RPL23, RPL4, RPL5, RPP25, RPS3, RPS6, RPS6KA1, RPS6KA3, RPS6KA5, RPS6KC1, RRAGC, RRBP1, RRP1, RSAD2, RSBN1L, RSL1D1, RSPH1, RSPH3, RSU1, RTCB, RTF1, RTN1, RTP4, RUBCN, RUNX3, RUSC1, RUVBL2, RXFP1, RXRA, S100B, S100Z, S1PR1, SACK1B, SACS, SAMD1, SAMD9, SAMD9L, SAMM50, SAMSN1, SAMTOR, SAP130, SAP18, SASH1, SAT1, SAT2, SATB2, SAV1, SBF2, SBNO1, SBSPON, SCAMP1, SCAMP5, SCFD2, SCIMP, SCIN, SCLT1, SCO1, SCRG1, SCRN1, SCYL3, SDC2, SDC3, SDC4, SDCCAG8, SDS, SECISBP2L, SECTM1, SELENOO, SELENOS, SELPLG, SEMA3A, SEMA4A, SEMA4D, SEMA6B, SENP7, SEPTIN3, SEPTIN4, SEPTIN6, SEPTIN9, SERAC1, SERINC4, SERINC5, SERPINA1, SERPINB1, SERPINB9, SERPINF1, SERPING1, SERTAD3, SESN1, SETX, SF3A3, SFMBT2, SFRP4, SFT2D2, SFXN2, SFXN5, SGPL1, SGPP1, SGSM1, SGSM3, SH3BP5, SH3GLB1, SH3YL1, SHB, SHC1, SHE, SHFL, SHISA5, SHMT1, SHMT2, SHOX2, SHTN1, SIAE, SIAH2, SIDT1, SIDT2, SIGLEC1, SIGLEC10, SIGLEC9, SIN3A, SIPA1L1, SIPA1L2, SIPA1L3, SIRPB2, SIRT1, SKI, SKIC3, SKIL, SLAMF6, SLAMF7, SLC12A2, SLC12A6, SLC12A7, SLC15A4, SLC16A1, SLC16A10, SLC16A3, SLC17A5, SLC17A9, SLC18B1, SLC19A1, SLC1A4, SLC1A5, SLC20A1, SLC22A16, SLC22A5, SLC25A11, SLC25A16, SLC25A24, SLC25A28, SLC25A30, SLC25A35, SLC25A38, SLC25A40, SLC25A6, SLC27A1, SLC27A3, SLC27A4, SLC28A3, SLC2A3, SLC30A1, SLC30A7, SLC31A1, SLC31A2, SLC35A5, SLC35E1, SLC36A1, SLC37A1, SLC37A2, SLC38A2, SLC38A5, SLC39A6, SLC39A7, SLC40A1, SLC41A2, SLC44A1, SLC44A2, SLC46A1, SLC46A3, SLC48A1, SLC4A7, SLC60A2, SLC71A1, SLC71A2, SLC7A1, SLC7A11, SLC7A5, SLC7A6, SLC7A8, SLC8B1, SLFN11, SLFN12, SLFN13, SLFN5, SLITRK4, SLX4IP, SMAD1, SMAD3, SMAD4, SMAD6, SMARCA4, SMARCA5, SMC2, SMC6, SMCHD1, SMCR8, SMG7, SMIM14, SMIM20, SMIM21, SMU1, SMURF1, SMYD2, SMYD5, SNAPC2, SNN, SNRNP200, SNRNP70, SNTB1, SNU13, SNX1, SNX10, SNX14, SNX2, SNX20, SNX27, SNX29, SNX6, SNX7, SOAT1, SOBP, SOCS1, SOCS2, SOD2, SOS1, SP100, SP110, SP140, SP140L, SPA17, SPART, SPATS2, SPATS2L, SPHK1, SPINT1, SPOPL, SPR, SPRED1, SPRED2, SPRY1, SPSB1, SPTAN1, SPTLC2, SPTSSA, SQOR, SRC, SRCIN1, SRD5A3, SRF, SRGAP1, SRGAP2, SRI, SRM, SRP54, SRPX2, SRSF1, SRSF4, SSH2, SSR3, SSR4, SSTR2, ST3GAL5, ST3GAL6, ST6GAL1, ST6GALNAC4, ST8SIA4, STAB1, STAC, STAC3, STAG3, STAMBPL1, STAP1, STARD4, STARD5, STAT1, STAT2, STAT3, STAT4, STAT6, STAU1, STEAP3, STEAP4, STEEP1, STIMATE, STING1, STK10, STK17A, STK24, STK3, STK39, STK4, STK40, STMN1, STOM, STOX2, STX11, STX12, STX17, STXBP1, STYX, SUB1, SUFU, SUMF1, SURF6, SUV39H1, SWT1, SYK, SYNGR2, SYNJ1, SYPL2, SYT1, SYT17, TADA3, TAF1A, TAF4, TAF8, TAGAP, TAGLN, TANK, TAOK3, TAP1, TAP2, TARS3, TAS2R43, TASL, TASP1, TATDN3, TBC1D14, TBC1D17, TBC1D2, TBC1D2B, TBC1D9, TBCC, TBK1, TBL1XR1, TBL2, TBX1, TBX3, TCEAL1, TCEANC, TCEANC2, TCF4, TCF7L2, TCTN2, TCTN3, TDO2, TDP1, TDRD3, TDRD7, TECTA, TENT2, TENT4A, TENT4B, TENT5A, TESK1, TEX2, TEX264, TEX29, TFAP2C, TFEC, TFG, TGFB2, TGFBR1, TGFBR2, TGIF1, TGIF2, THADA, THAP3, THEMIS2, THOC1, THTPA, THUMPD3, TIA1, TIAM2, TIMD4, TIMM10, TIMM21, TIMP1, TINF2, TIPARP, TIPRL, TJAP1, TJP1, TKT, TLCD5, TLE4, TLNRD1, TLR3, TLR5, TLR6, TLR7, TLR8, TMBIM1, TMC6, TMC8, TMCC3, TMEM106A, TMEM109, TMEM123, TMEM127, TMEM134, TMEM140, TMEM150B, TMEM158, TMEM168, TMEM170A, TMEM171, TMEM179B, TMEM184B, TMEM185B, TMEM192, TMEM209, TMEM217, TMEM219, TMEM223, TMEM225, TMEM229B, TMEM236, TMEM26, TMEM263, TMEM267, TMEM268, TMEM273, TMEM37, TMEM39B, TMEM42, TMEM47, TMEM50A, TMEM51, TMEM60, TMEM62, TMEM63A, TMEM64, TMEM86A, TMEM87A, TMEM97, TMOD3, TMTC3, TMX1, TNF, TNFAIP3, TNFAIP6, TNFRSF10C, TNFRSF10D, TNFRSF12A, TNFRSF14, TNFSF10, TNFSF13B, TNFSF14, TNFSF15, TNFSF18, TNIP1, TNKS2, TNPO1, TNS1, TOB2, TOM1, TOM1L2, TOMM40, TOP1, TOP2B, TOR1A, TOR1AIP1, TOR1B, TOR3A, TOX4, TP53, TPCN1, TPMT, TPR, TPRG1L, TPST2, TRA2A, TRABD, TRADD, TRAF5, TRAFD1, TRANK1, TRAP1, TRAPPC12, TREM1, TRERF1, TRIB1, TRIB2, TRIB3, TRIL, TRIM14, TRIM21, TRIM22, TRIM24, TRIM25, TRIM26, TRIM28, TRIM38, TRIM5, TRIM54, TRIM56, TRIP11, TRIP12, TRIP4, TRIT1, TRMT1L, TRMT2A, TRMT61B, TRPC4AP, TRPM2, TRPV4, TSC22D2, TSC22D3, TSEN2, TSPAN13, TSPAN15, TSPAN5, TTC28, TTC3, TTC38, TTC7B, TTC8, TTK, TTLL12, TTLL4, TTLL5, TUBB2A, TUBB4A, TUBGCP4, TUFT1, TWF2, TWSG1, TXNL4B, TYMP, UACA, UAP1L1, UBA6, UBA7, UBASH3B, UBE2A, UBE2B, UBE2D1, UBE2E1, UBE2L6, UBE2Z, UBE4B, UBL3, UBP1, UBR4, UBXN2A, UBXN2B, UCK2, UCP2, UFSP2, ULBP2, UNC119, UNC93B1, UQCC1, UQCC3, UQCRFS1, USF1, USP15, USP18, USP2, USP25, USP28, USP33, USP34, USP42, USP53, USP6NL, USPL1, UST, UVRAG, VAMP5, VANGL1, VASH1, VASP, VAV1, VAV3, VCL, VCPIP1, VDR, VEGFC, VEZF1, VGLL4, VILL, VIPR1, VNN1, VPS26B, VPS29, VPS45, VRK2, VSIG10L, WARS1, WASHC4, WASL, WDFY1, WDPCP, WDR11, WDR12, WDR27, WDR44, WDR47, WDR55, WDR6, WDR89, WDTC1, WEE1, WFS1, WHAMM, WIPF1, WRAP53, WSB1, WWP1, XAF1, XPC, XPNPEP1, XPO6, XPOT, XRCC1, XRN1, XYLB, YBEY, YDJC, YEATS2, YIF1A, YME1L1, YPEL3, ZBP1, ZBTB20, ZBTB42, ZBTB43, ZBTB44, ZC3H12A, ZC3H12C, ZC3H12D, ZC3H7B, ZC3HAV1, ZC3HAV1L, ZC4H2, ZCCHC2, ZFAND4, ZFHX3, ZFP36, ZFYVE26, ZHX3, ZMAT3, ZMIZ1, ZMYM4, ZMYND15, ZNF106, ZNF107, ZNF142, ZNF146, ZNF200, ZNF207, ZNF219, ZNF224, ZNF267, ZNF277, ZNF316, ZNF318, ZNF382, ZNF561, ZNF577, ZNF618, ZNF620, ZNF638, ZNF641, ZNF684, ZNF689, ZNF701, ZNF718, ZNF768, ZNF780A, ZNF780B, ZNF823, ZNF860, ZNFX1, ZNRF2, ZP4, ZSCAN16, ZSWIM7, ZW10, ZZEF1
Column: 41380_2023_2166_MOESM2_ESM.xlsx-IFNbeta_High-SYMBOL

Genes (1398): AAK1, ABCC1, ABCC4, ABCD1, ABHD12, ABI1, ABRACL, ABRAXAS1, ABTB2, ACBD5, ACO1, ACOD1, ACOT1, ACOT9, ACSL1, ACSL4, ACTA2, ACTL8, ACTR5, ADAM22, ADAP2, ADAR, ADD3, ADGRE5, ADI1, ADISSP, ADM, ADPGK, ADPRH, ADPRS, AEN, AGL, AGO1, AGPAT2, AGPAT3, AGPAT5, AGRN, AGTRAP, AKAP13, AKAP6, AKAP7, AKIRIN2, AKT2, AMBRA1, AMD1, AMDHD1, AMPD2, ANKFY1, ANKIB1, ANKRD22, ANKRD28, ANKRD50, ANKS1A, ANO6, ANOS1, ANPEP, ANTXR1, ANTXR2, ANXA4, AP5Z1, APBA1, APOBEC3A, APOBEC3B, APOBEC3C, APOBEC3D, APOBEC3F, APOBEC3G, APOL1, APOL2, APOL3, APOL6, ARAP2, ARHGAP15, ARHGAP17, ARHGAP21, ARHGAP25, ARHGAP27, ARHGAP9, ARHGEF3, ARHGEF40, ARHGEF9, ARID5A, ARL3, ARL4C, ARL6IP6, ARMC12, ARMH3, ARRDC4, ARV1, ASAP3, ASPHD2, ATF3, ATF5, ATP10A, ATP13A1, ATP13A2, ATP13A3, ATP5MC1, ATP6V0A2, ATP6V0D2, ATP6V1H, ATP9A, ATPSCKMT, ATXN7, ATXN7L1, AWAT1, AXL, AZI2, B3GNT7, B4GALT5, BACE2, BAG1, BAK1, BARD1, BATF2, BATF3, BAZ1A, BAZ2A, BBX, BCAT1, BCL2L11, BCL2L13, BCS1L, BIN2, BLOC1S3, BLOC1S6, BLTP1, BLTP3A, BLTP3B, BLVRA, BLZF1, BMAL2, BMERB1, BMPR1A, BMPR2, BNIP3L, BOP1, BRCA2, BRD2, BRIP1, BST2, BTK, BTN3A1, BTN3A3, C1GALT1, C1GALT1C1, C1S, C1orf35, C21orf91, C3AR1, C3orf38, C4orf33, C5orf15, C6orf62, CA2, CAB39L, CAD, CALCOCO2, CALHM6, CALM1, CAMK1, CAMK2D, CAMKK2, CARD16, CARD6, CARM1, CARNMT1, CASK, CASP1, CASP10, CASP3, CASP4, CASP7, CASP8, CAST, CBLB, CBR1, CBR3, CBX5, CCDC106, CCDC117, CCDC32, CCL13, CCL2, CCL3L3, CCL4, CCL4L2, CCL5, CCL7, CCL8, CCM2, CCNA1, CCND3, CCNJ, CCNL1, CCNY, CCNYL1, CCP110, CCR1, CCR5, CCR7, CD163L1, CD180, CD1D, CD274, CD28, CD2AP, CD33, CD38, CD40, CD44, CD47, CD48, CD72, CD80, CD86, CDC27, CDC42BPB, CDC73, CDK17, CDK2AP1, CDK6, CDKN2B, CDS2, CEMIP2, CEP128, CERK, CERS6, CFAP299, CFAP36, CFAP68, CFB, CFLAR, CGAS, CH25H, CHCHD7, CHD8, CHI3L2, CHMP5, CHSY1, CIART, CIDEC, CIMAP1B, CIRSR, CITED2, CKAP2L, CKB, CLCN4, CLDN1, CLDN23, CLEC2B, CLEC4A, CLEC5A, CLIC1, CLIC4, CLMP, CLNS1A, CLTB, CMKLR1, CMPK2, CMSS1, CMTR1, CNDP2, CNP, COG5, COQ10B, CORO1A, COTL1, COXFA4L3, CPEB2, CPEB3, CPED1, CPNE8, CRACD, CRAT, CREBL2, CREBRF, CRIM1, CSE1L, CSRNP1, CSRP1, CTNNBL1, CTSL, CTSO, CUL1, CUL4B, CXCL10, CXCL11, CXCL12, CXCL9, CXCR4, CYBC1, CYLD, CYP1B1, CYP27B1, CYP2S1, CYP46A1, CYTH1, CYTIP, DAPP1, DBF4B, DBNL, DCAF13, DCAF5, DCAKD, DCP1A, DDB1, DDIT4L, DDX52, DDX60, DDX60L, DECR1, DEDD, DEK, DENND1A, DENND1B, DENND3, DENND5A, DEPDC7, DESI1, DHRS3, DHRSX, DHX58, DIP2B, DIPK1A, DISP3, DLAT, DMXL1, DNAJA1, DNAJC1, DNAJC18, DNPEP, DOCK8, DOT1L, DRAP1, DTWD2, DTX3L, DUSP5, DUSP7, DYNLT1, DYSF, EDEM1, EED, EFR3A, EHBP1, EHD4, EIF2AK2, EIF2S1, ELAVL4, ELF4, ELF5, ELK4, ELOVL7, EMP1, ENC1, ENDOD1, ENTPD4, ENTPD5, ENTPD6, ENTREP3, ENY2, EPB42, EPHB2, EPSTI1, ERAP1, ERCC2, ERP44, ETV7, EVI2A, EVL, EVX1, EXOC6, EXOSC5, EXOSC9, EXT1, EXT2, EXTL2, EXTL3, EZR, FAABTP, FADS1, FAF1, FAM111A, FAM135A, FAM13C, FAM168A, FAM168B, FAM20A, FAM32A, FAM8A1, FANCA, FAR2, FARP2, FAS, FASTK, FASTKD1, FBN1, FBXO32, FBXO6, FBXO7, FECH, FEZ1, FFAR1, FGD2, FGFBP1, FGL2, FHL3, FKBP4, FKBP6, FLNB, FLVCR2, FMNL2, FMR1, FN3KRP, FNIP2, FOXN2, FPR1, FPR2, FPR3, FRK, FSCN1, FUBP1, FUT4, FYB1, FYTTD1, FZD3, GABRB2, GADD45B, GAL3ST4, GALM, GALNT12, GALNT7, GAN, GAREM1, GAS2L3, GASK1B, GBP1, GBP2, GBP3, GBP4, GBP5, GBP6, GCA, GCH1, GCLC, GCNT1, GCNT2, GDPD5, GFM1, GFM2, GFRA2, GGPS1, GIMAP2, GIMAP4, GIMAP6, GIMAP8, GLDN, GLIPR2, GLRX, GMPR, GNA13, GNB4, GNG5, GOPC, GOT1, GP1BA, GPAT3, GPATCH11, GPBAR1, GPBP1, GPD1L, GPD2, GPR141, GPR155, GPR161, GPR180, GPR34, GPR35, GPX8, GRAMD1B, GREM1, GRIN3A, GRIP2, GSDMD, GSKIP, GSTCD, GTF2B, GTF2F1, GTPBP1, GTPBP2, GUCD1, GUCY1A2, GUF1, H1-2, H1-4, H1-5, H2AC14, H2AC17, H2AZ2, H2BC21, H3-3B, H3C11, H4C2, H4C3, H4C4, H4C5, H4C8, H4C9, HACD2, HADH, HAPLN3, HAVCR2, HBEGF, HBP1, HDAC6, HDAC8, HDX, HEBP1, HECTD1, HEG1, HELZ2, HERC2, HERC5, HERC6, HES4, HESX1, HEXD, HGF, HIVEP2, HK2, HK3, HLA-A, HLA-B, HLA-C, HLA-E, HLA-F, HMGCR, HMOX1, HNRNPLL, HOMER3, HOXA3, HOXC12, HOXD1, HPSE, HS2ST1, HSPA1A, HSPA1B, HSPA4L, HTR2B, HTR7, ICAM2, IDO1, IER2, IER3, IFI16, IFI27, IFI35, IFI44, IFI44L, IFI6, IFIH1, IFIT1, IFIT2, IFIT3, IFIT5, IFITM1, IFITM2, IFT56, IFT88, IGF1, IGFBP4, IGSF8, IKBKE, IL10, IL10RA, IL15RA, IL17REL, IL1B, IL1RN, IL3RA, IL6, IL6R, IL7R, IMPDH2, INIP, INPP5A, INPP5D, INTS12, INTS3, IPCEF1, IPO7, IRAK3, IRF1, IRF2, IRF4, IRF5, IRF7, IRF9, ISG15, ISG20, ITGA6, ITGAE, ITPRIPL2, ITSN1, IVNS1ABP, JADE2, JAK2, JAK3, JUND, JUP, KARS1, KAT2B, KATNB1, KCNJ2, KCNJ9, KCNQ1, KCNV1, KDM1B, KIAA0040, KIAA1958, KITLG, KLF3, KLF6, KLHDC3, KLHL41, KLK10, KPNA1, KPNB1, KRT81, KRTAP22-1, KYAT1, LAG3, LAMP3, LAP3, LARP4B, LARP7, LCLAT1, LCP2, LDLR, LDLRAP1, LEPROTL1, LGALS2, LGALS3BP, LGALS8, LGALS9, LGMN, LHFPL2, LILRA5, LILRB1, LILRB2, LILRB3, LILRB4, LMNB1, LMO2, LMO4, LMTK2, LNPEP, LPAR1, LPAR6, LPIN2, LRPPRC, LRRC25, LRRC3, LRRC39, LRRC4C, LRRIQ1, LSS, LTA4H, LTBR, LY6E, LY6G5C, LYN, LYPD1, LYSMD2, LZTFL1, MAD2L1BP, MAFB, MAML2, MAN1C1, MAP2, MAP2K6, MAPRE3, MARCHF1, MARCHF3, MARCHF8, MARCKS, MASTL, MAT2B, MAVS, MAX, MBNL1, MBOAT1, MCC, MCL1, MCOLN2, MCUB, MDK, MDM4, ME2, MED13, MED14, MED15, MED25, MEF2A, MEIKIN, METTL4, MFAP1, MFN1, MFSD12, MGAT4A, MIA3, MICB, MIIP, MKKS, MKRN1, MLKL, MLLT11, MLLT6, MMD, MNDA, MOB1A, MOSPD1, MOV10, MPC2, MPDZ, MPP1, MREG, MRPL17, MRPL3, MRPL32, MRPL40, MRPL51, MRTFA, MS4A14, MS4A4A, MSGN1, MSL3, MSR1, MT1A, MT1B, MT1M, MT2A, MT4, MTCH1, MTHFD2, MVB12B, MVP, MX1, MX2, MXI1, MYCL, MYD88, MYL12A, MYO10, MYOF, MYOZ1, N4BP1, NABP1, NADK, NAF1, NAGK, NAMPT, NAPA, NASP, NBN, NCAPD3, NCOA2, NCOA3, NCOA7, NDUFA9, NDUFAF8, NDUFB9, NDUFC1, NECAP2, NECTIN2, NECTIN3, NEXN, NFATC2, NFATC2IP, NFE2L3, NFIX, NHLRC3, NIBAN1, NINJ1, NINJ2, NKAIN1, NMI, NMT2, NPR1, NPTN, NR1H3, NR4A3, NRBP1, NRIP1, NRN1, NRP1, NRSN2, NSUN7, NT5C2, NT5C3A, NT5DC2, NUB1, NUDCD1, NUP160, NUP205, NUP210L, NUPR1, OAS1, OAS2, OAS3, OASL, OCSTAMP, ODC1, ODF2L, OGFR, OGFRL1, OLFML2B, OLFML3, OLR1, OPN3, OPTN, OR2D2, OR6X1, OR8G5, OSBP2, OSBPL1A, OSBPL6, OTUD5, P2RX7, P2RY6, PABIR3, PABPC4, PALD1, PANX1, PAQR8, PARP10, PARP11, PARP12, PARP14, PARP15, PARP4, PARP8, PARP9, PATL1, PAX5, PBX3, PCGF5, PCMTD1, PCNP, PDCD1LG2, PDE1B, PDE4B, PDGFC, PDGFRL, PDLIM2, PEBP1, PECAM1, PFKFB3, PFKP, PHACTR1, PHACTR2, PHACTR4, PHF21A, PHF3, PHKA2, PI4K2B, PIGU, PIH1D1, PIK3AP1, PIK3CB, PIK3R3, PISD, PIWIL4, PKN2, PLA2G4C, PLAAT2, PLAAT3, PLAAT4, PLAGL1, PLAU, PLB1, PLCB2, PLD1, PLEK, PLEKHA2, PLEKHO1, PLSCR1, PLXNB2, PML, PNKD, PNPLA6, PNPT1, PNRC1, PNRC2, POGLUT3, POGZ, POLA2, POLD2, POLK, POMP, POPDC1, PPIP5K2, PPM1K, PPP1CC, PPP1R10, PPP2R2A, PPP3CA, PPP5C, PREPL, PRKACB, PRKAG2, PRKAR2B, PRKCD, PRKCZ, PRKD2, PRKDC, PRKX, PROX1, PRPF8, PRPS2, PRR21, PRRG4, PSMA2, PSMA3, PSMA4, PSMA5, PSMB10, PSMB2, PSMB8, PSMB9, PSME1, PSME2, PSTPIP2, PTCHD4, PTCRA, PTGER2, PTGES2, PTGFRN, PTGS1, PTK2B, PTMS, PTP4A1, PTPA, PTPN1, PTPN11, PTPRG, PXK, PYGL, PYHIN1, QSER1, RAB24, RAB2B, RAB35, RAB38, RAB3GAP1, RAB8A, RAB8B, RAB9A, RABAC1, RABGAP1L, RABGGTA, RAD51D, RAD9A, RAP1GDS1, RAP2A, RAP2B, RAPGEF2, RASA3, RASGEF1B, RASSF2, RBCK1, RBM34, RBM43, RBMS1, RBMS2, RCAN3, RCN1, RCN2, RDH10, RDM1, RELA, RERE, RET, REV3L, RFC3, RFC4, RFLNB, RFX5, RGL1, RGS14, RHBDF2, RHOBTB3, RICTOR, RIGI, RIN1, RIN2, RIPK1, RIPK2, RITA1, RNASEH2B, RNASEL, RNF114, RNF125, RNF138, RNF149, RNF151, RNF19A, RNF19B, RNF213, RNF217, RNF31, RORC, RPA1, RPL10A, RPL23, RPL5, RPS6KA3, RPS6KA5, RPS6KC1, RRBP1, RSAD2, RSBN1L, RSPH1, RSPH3, RTCB, RTP4, RUBCN, RUNX3, RUSC1, RUVBL2, RXYLT1, S100A8, SAC3D1, SACS, SAMD1, SAMD9, SAMD9L, SAMM50, SAP18, SASH3, SAT1, SAT2, SATB2, SBF2, SCAF11, SCAMP5, SCARB2, SCIMP, SCIN, SCLT1, SCRN1, SDC2, SDC3, SDCCAG8, SDS, SECISBP2L, SECTM1, SELL, SELPLG, SEMA3A, SEMA4A, SEMA4D, SEMA6B, SEPTIN3, SEPTIN4, SEPTIN6, SERINC5, SERPINB1, SERPINB9, SERPING1, SETX, SF3B6, SFI1, SFT2D2, SFTPC, SFXN2, SGPP1, SGSM1, SH3YL1, SHC1, SHFL, SHISA5, SHOX2, SIAH2, SIDT2, SIGLEC1, SIGLEC10, SIGLEC12, SIGLEC9, SIN3A, SIPA1L1, SKIC3, SKIL, SLAMF7, SLC12A2, SLC12A6, SLC15A3, SLC15A4, SLC16A1, SLC17A5, SLC18B1, SLC19A1, SLC1A4, SLC20A1, SLC24A1, SLC25A11, SLC25A12, SLC25A28, SLC25A30, SLC25A35, SLC25A40, SLC27A1, SLC27A3, SLC27A4, SLC31A1, SLC31A2, SLC37A4, SLC38A2, SLC38A5, SLC40A1, SLC44A2, SLC46A3, SLC4A4, SLC4A7, SLC60A2, SLC6A6, SLC71A1, SLC71A2, SLC7A1, SLC7A5, SLFN11, SLFN12, SLFN13, SLFN5, SLITRK4, SMAD3, SMARCA5, SMC6, SMCHD1, SMCR8, SMG7, SMIM14, SMIM5, SMPD3, SMPDL3A, SMTNL2, SMU1, SMURF1, SNN, SNU13, SNX1, SNX10, SNX20, SNX27, SNX6, SNX7, SOS1, SP1, SP100, SP110, SP140, SP140L, SPAG16, SPART, SPATS2, SPATS2L, SPDL1, SPHK1, SPPL2A, SPR, SPRY1, SPSB1, SPTLC2, SQOR, SRC, SRF, SRGAP1, SRGAP2, ST3GAL5, ST6GAL1, ST8SIA4, STAC, STAC3, STAMBPL1, STAP1, STARD5, STAT1, STAT2, STAT3, STAT4, STAT6, STAU1, STEAP3, STEAP4, STIMATE, STK17A, STK39, STK4, STMN1, STOM, STRADB, STRN4, STX11, STX17, STXBP1, SUB1, SWT1, SYNGR2, SYT1, SYT17, TAF13, TAGAP, TAP1, TAP2, TAPBP, TASL, TATDN3, TBC1D8, TBCC, TBX3, TCEANC2, TCF15, TCF4, TCTN2, TDO2, TDRD7, TENT2, TENT4A, TENT4B, TENT5A, TESC, TESK1, TEX264, TFEC, TGFBR1, TGIF2, THEMIS2, THTPA, TIA1, TIAM2, TIMD4, TIMM10, TIMM21, TINF2, TIPARP, TJP1, TLCD5, TLE4, TLE5, TLNRD1, TLR3, TLR6, TLR7, TLR8, TMC6, TMC8, TMCC3, TMEM106A, TMEM109, TMEM116, TMEM123, TMEM134, TMEM140, TMEM150B, TMEM158, TMEM163, TMEM168, TMEM218, TMEM219, TMEM223, TMEM229B, TMEM268, TMEM273, TMEM37, TMEM42, TMEM44, TMEM45B, TMEM50A, TMEM60, TMEM62, TMEM63A, TMEM97, TMX1, TNFAIP6, TNFRSF10D, TNFRSF14, TNFSF10, TNFSF13B, TNFSF18, TNKS2, TNPO1, TNS3, TOB2, TOP2B, TOR1B, TP53I11, TPBGL, TRADD, TRAF1, TRAF5, TRAFD1, TRANK1, TRIB2, TRIL, TRIM14, TRIM21, TRIM22, TRIM25, TRIM26, TRIM38, TRIM5, TRIP12, TRIP4, TRPC4AP, TSC22D3, TSEN2, TSNAXIP1, TSPAN15, TSPAN19, TTC3, TTC36, TTC38, TTC7B, TTC9, TTLL12, TTLL4, TUBA8, TUBB2A, TWIST1, TYMP, UBA7, UBE2A, UBE2E1, UBE2L6, UBE2M, UBE2Z, UBE4B, UBP1, UBR4, UBXN2B, UNC93B1, USP15, USP18, USP25, USP28, USP33, USP42, USPL1, UST, UVRAG, VASP, VAV3, VCL, VCPIP1, VNN1, VPS26B, VPS37C, VRK2, VSIG10L, WARS1, WASHC4, WDFY1, WDR12, WDR44, WIPF1, WSB1, XAF1, XPNPEP1, XPO6, XRN1, XTBD1, YBEY, YEATS2, YIF1A, YJU2, YME1L1, YPEL3, ZBP1, ZBTB20, ZBTB43, ZC3H12D, ZC3H7B, ZC3HAV1, ZC4H2, ZCCHC2, ZFYVE26, ZMYM4, ZNF107, ZNF207, ZNF530, ZNF618, ZNF638, ZNF641, ZNF689, ZNF704, ZNFX1, ZNRF2, ZSWIM7
Column: 41380_2023_2166_MOESM2_ESM.xlsx-IFNbeta_Low-SYMBOL

Paper: PMC11041692 (part 2 of 3)
